Paper: PMC11528229 (part 2 of 2)
Gene lists read by software from the paper's tables and supplementary files (Rummagene). Names were converted to human gene symbols, whatever the organism studied; row order is not kept.

Column: mmc3.xlsx-Inf__vs_Inf-_female-ensembl_ID; mmc3.xlsx-Inf__vs_Inf-_female-gene_Symbol
Genes (315): RARS1, LAMP1, UBE2Q1, TMED8, GRAMD4, RAB40C, KCNAB2, MGLL, RXRA, USP14, PIBF1, SH3BP5L, RRBP1, CEP250, TMEM250, LRRCC1, PPM1M, EBP, TBC1D32, ABCF1, CEP83, ZNF721, ARHGAP45, CCDC90B, SLC15A3, NDC80, VRK2, EBAG9, RANBP9, ZNF580, NOL8, RAB23, IQCE, TBC1D10C, DGUOK, NFE2L1, PRIM1, EHBP1, PBX2, RGS3, CSNK1G2, NT5DC1, RMDN2, ZFP91, SASS6, TRIM41, CHST2, ALKBH4, SYNE1, ICMT, AXIN1, NAA16, DHX38, ADGRG7, ZNF587, ANAPC10, KAT14, SH3BP1, SPATA13, CCDC7, C11orf21, PRSS23, LFNG, ABRAXAS2, NAIF1, MLLT6, PEX26, IFT88, C6orf47, PARP10, EMSY, SNRPD3, CBX6, SUZ12, DNAJC14, ARHGAP30, FBXL19, PRR5L, XIAP, VOPP1, TRIM56, RNF125, MIB2, KCNK6, AKT1, S1PR5, UGGT2, WASL, RBM15B, SNRNP70, RNMT, WDR82, CSPP1, ACVR1B, ESRRA, CEP57L1, VHL, NLRP3, ZNF513, CCDC102A, KDELR3, CENPB, FCHO2, HBG1, ZNF787, DONSON, SLF1, PTGDR2, ATXN7L3, SMNDC1, GLYATL2, ZBTB4, CD2BP2, UBR7, MEX3D, MAMDC4, PWWP2B, PGPEP1, IMMP2L, ZNF316, FKBP3, LETM1, FAM78A, BCL9L, PHRF1, FAM131A, XYLT2, HSPA1L, DNAJC5, ZWILCH, ZCCHC7, IRF2BPL, ABHD17A, ZNF524, HDGFL2, PYCR2, BAP1, SUN2, GTPBP8, SEMA7A, KLF16, ITGB3, SGO1, ATXN1L, GDI1, SBDS, SLC16A3, TIGD5, ABHD15, DLGAP5, USP45, MLC1, SOCS3, CTDSPL, PTGIR, ORAI2, RASGRP2, ANO6, TRMT11, CHST12, KHNYN, RETREG3, INO80E, ARHGEF18, CTDSP1, KRIT1, TMEM185A, TCEA2, PIP5K1A, USF2, KLF13, KIF20B, RAB11FIP3, RING1, PLEKHA2, IL4R, GKAP1, SNX12, P2RX1, SPN, GCC1, CYP20A1, CDC42BPG, URGCP, SPRING1, ZCCHC3, FAM53B, SLC38A10, TAOK2, ABCC3, DOK2, OPA3, CCDC88B, ZBTB22, ARHGAP4, ITGB3BP, PIM3, FXR2, AKAP7, ATMIN, LRRC45, IRAK1, ORC5, ZBTB7B, GTPBP6, ST8SIA1, MAPK8, INAFM2, GPHRB, ZBTB47, SOCS7, PRR33, MXRA8, ACAP1, TIPE1, CMKLR1, FAM216A, MYL5, PPP1R26, RAD21, DVL1, PLEKHF1, STRN3, ST3GAL2, MRPS9, PLIN4, CSRNP1, NELFB, UNC5A, DNAJC2, APH1A, GNA15, MAFK, EHBP1L1, DZIP3, C19orf12, RARB, ADK, IFT74, HNRNPUL2, HS6ST1, SPECC1L, MBD3, SETD2, SLC25A25, HIRA, CST7, CD81, DFFA, DCAF6, CDS2, ITGB7, TBKBP1, MEX3C, RNF168, PRF1, TAF4B, GPR150, TEX9, ZNF701, SLC61A1, TSPAN9, CHD3, AK9, BRCA2, KCTD2, PIP4K2B, ADAP1, ZNF616, SLC35B2, CTBP1, PDZD4, CCT2, GIN1, MYOM1, GPR132, PPP2R2A, SNN, CYTH4, POFUT4, RAP2B, CCND3, NIPAL3, ARID3A, SYT11, CENPK, TADA2B, FAM168B, ANKRD26, CCDC66, FRA10AC1, IL10RA, AKAP17A, MBIP, MYO1G, ZNF319, GFOD1, DNAI4, CEP135, FOXK1, RASA3, MAVS, LARP1B, RABL6, MRPL1, COMMD10, PAFAH2, FBXW2, PKN2, B4GALT5, ZBTB17, APOOL, CNTROB, TNK2, PEDS1

Column: mmc4.xlsx-Nodes-Unnamed_0
Genes (480): PPP2R3A, SCRN1, ABHD17A, MAPK8, POFUT4, TRMT11, SLC16A3, WDR82, WDR27, ALKBH5, ARHGAP30, EHBP1, LARP1B, ANGPTL3, COL10A1, RETN, RAB40C, SLC17A9, EIF4B, VMA21, DNAJC5, ATXN7L3, GRAMD4, OPA3, BRCA2, GIMAP6, PALM2AKAP2, TMEM250, DONSON, GTPBP8, ARHGEF18, LFNG, YOD1, SH3BP5L, S1PR5, AXIN1, USP45, P2RY11, CPSF1, CD8B, SLC25A15, PLEKHA2, ZNF319, MRPS6, ABRA, AKAP6, TBKBP1, ZFP3, IFFO2, COL6A6, NAIF1, TRIM56, CD8A, EMILIN1, GCC1, RARS1, GDI1, ANGPTL1, FBXW2, ARID3A, ACKR4, CHD1L, NIPAL3, TRIM35, IL4R, DVL1, SNN, MFHAS1, KAT14, ARL4C, ANXA9, GNA15, WNT16, NT5DC1, MYOM1, TRIM41, USF2, EIF2S3, OR2A1, GKAP1, ZNF316, TNFAIP3, PKN2, DNAJC14, ZCCHC7, CCDC102A, SH3BP1, PRIM1, TAOK2, B3GAT2, LRRCC1, GZMH, GREB1L, ZNF787, KDELR3, CTAGE6, SPTLC2, CD74, RASA3, RNMT, SELP, WBP1, TEF, AKAP17A, TSLIG3B, RNF220, ITGB7, ABHD15, MATK, DYNLL2, MMP23B, CBX6, RAB27B, CALB1, NUCKS1, EMSY, FUT7, SNRPD3, KLF13, ANAPC10, ABCC3, SNRNP70, ZCCHC3, EBP, PDE5A, MYL5, KIFC3, RETREG3, SMAD9, RNF125, PLEKHF1, MRPL1, TIGD5, DCAF6, IL21R, NIBAN2, BCL9L, ASCL2, CD3E, COL6A3, MYO1G, CACNG6, CPSF6, KIF3C, CTBP1, SPN, ST3GAL2, KCTD2, ATP8B2, CYTH4, CLDND2, NAPA, NEK8, ADAP1, MLLT6, TMUB1, ANO6, EBAG9, MYLK, DNAI4, RHOBTB1, IRF2BPL, COMMD10, HNRNPA1L2, CCR4, ZWILCH, MOV10, CTTN, SOCS3, CDS2, EOMES, FAM20B, CSPP1, MIB2, CD247, NELFB, SLC15A3, DNALI1, ENDOD1, VOPP1, TAF4B, RBM27, MEPCE, CYP20A1, FCHO2, ARHGAP45, THOC6, FAM117B, KLB, SUN2, NIBAN1, TSR2, ZBTB22, TAS2R30, PAFAH2, IFT88, PIP4K2B, TIMM9, NAA16, SLC61A1, ZBTB4, LAMP1, PIBF1, MRPS9, TSPAN9, PRF1, SLC35B2, CTDSPL, HDGFL2, THTPA, SPICE1, CCDC90B, MGAT2, PJA1, CEP83, SLC38A10, RAP2B, CCR5, TNK2, RBM15B, ABCA10, FOXO3, VRK2, GPATCH4, XIAP, CCDC88B, HNRNPA0, DHX38, DNAJC2, TBC1D25, CBLB, PANX1, IFT74, PARP15, SUZ12, CLSTN3, B3GALT6, FBXL2, RXRA, S1PR1, CD59, KLF16, DLG3, GPR132, DOK2, JOSD1, GUCY1A1, ITIH2, SPRING1, USP14, TIGIT, TADA2B, CAD, CSNK1G2, SPHK1, RGS3, PBX2, ZNF768, KHNYN, FAM53B, SPATA13, MEX3D, PTGIR, DLGAP5, PPP2R2A, RRBP1, PRKG1, SYT11, B4GALT5, GPHN, OTUD7B, RASGRP2, CENPB, SESTD1, GIN1, HDAC2, BTG1, FGD2, WASL, WBP11, KIF20B, TMEM102, FOXK1, ZNF721, TIPE1, CHSY1, C1orf216, OSMR, EHBP1L1, GNAZ, RGS17, VHL, ADAM28, MON1A, POFUT2, ZBTB7B, SLC18B1, LCK, CD2BP2, NAALAD2, FBXL19, KBTBD6, CCDC66, PXMP4, LRRC4, NUDT16, NOL8, LGALS3, ACVR1B, PAIP2B, UNC5A, ANKRD36C, FXR2, APOOL, KCNMB3, CSRNP1, VASH2, CUL7, FGD5, FSTL1, ORAI2, PRG4, C11orf65, ZNF121, RABL6, ZNF524, RAB23, LOC102724023, SLC52A2, C19orf12, APH1A, NFE2L1, CSRP2, JAM3, FKBP3, CD81, SCG3, TAS2R31, ITPRIPL1, RAP2A, SHTN1, PRSS23, AKT1, RING1, SETD2, WBP2NL, ZNF208, ZFP91, OGFOD3, CENPK, GIPC1, KCNAB2, TSPOAP1, SERPINI2, PHRF1, IRF2BP1, MBD3, CNTROB, GPR22, RTEL1, PCBP4, CEP57L1, TMOD1, ALDH1B1, RAD21, KRIT1, ICA1L, CHD3, MBNL3, RMDN2, ATXN1L, PPM1M, SH3TC2, RNF168, RANBP9, PRX, SBDS, MTMR7, IL15, STRN3, B4GAT1, UBR7, ATMIN, SLF1, CMKLR1, ESRRA, OTUB2, URGCP, SNX12, PDE3A, BAP1, MFAP3L, TEX9, LETM1, COL4A3, CHST12, CCT2, CCDC141, C1orf21, STOM, SEC24D, ZNF579, GPR55, UCK2, TIAL1, PGAP1, CD151, KCNMB1, GZMM, MSRB3, SMNDC1, TMEM185A, EHD3, PTGDS, GTPBP6, TTF2, UBE2Q1, CEP135, NDC80, PCBP2, RARB, PLEKHH1, ACER2, IRAK1, ITGB3, DFFA, PTPN14, ITGB5, PYGB, HSPA1L, PDZD4, PLIN4, INAFM1, CCL5, TBC1D32, ANKRD26, MGLL, PRR5L, SGO1, IL10RA, SLC25A25, C6orf47, METTL25B, MAFK, TRIM3, PIM3, APC2, LTBP1, CTDSP1, ZNF101, ZBED5, CCND3, ARHGAP4, SPSB2, ICMT, SEMA4C, MEX3C, CEBPA, FN1, CIBAR1, LEPR, CST7, EMC10, SCUBE3, AP1S1, ACAP1, ORC5, TBC1D10C, BBC3, INAFM2, MCRS1, KAT2A, LRRC45, SASS6, ATG101, ABCF1, MAVS, VIL1, FBXL14, AKAP7

Column: mmc4.xlsx-Nodes-Unnamed_1
Genes (481): EBAG9, SNN, EMC10, KAT14, KIF3C, AKAP17A, ZNF101, DNAI4, CALB1, TBC1D32, EBP, COL10A1, B3GALT6, MRPS6, CSNK1G2, CD81, CCT2, B4GAT1, SPTLC2, CIBAR1, PXMP4, RAP2A, PAIP2B, SHTN1, VRK2, SNX12, FKBP3, ANXA9, ARHGAP4, VMA21, PRG4, ARHGAP45, CCL5, CTAGE6, ZNF787, BRCA2, NIPAL3, USP14, ZBTB4, SH3BP1, HSPA1L, IL21R, ZNF579, NUCKS1, TRIM41, MEX3C, RARB, NAALAD2, TAOK2, IL4R, ALKBH5, SLF1, ANO6, GPATCH4, SCUBE3, RAB23, SLC61A1, RAB27B, ICA1L, CHD1L, LRRCC1, BAP1, RAD21, ZCCHC3, ITGB3, TIGD5, ST3GAL2, IFT74, VASH2, NOL8, CEP135, ZNF121, SNRPD3, URGCP, RASA3, ARID3A, TSLIG3B, GREB1L, C6orf47, CBLB, LRRC4, EHBP1L1, CST7, PLEKHA2, PDE3A, C19orf12, PDZD4, UBE2Q1, KBTBD6, THTPA, TRIM56, CACNG6, MYOM1, ITIH2, LEPR, PRR5L, CTBP1, TAS2R30, IL10RA, KIF20B, CHST12, PCBP2, PPP2R2A, NELFB, SETD2, ZFP91, TRIM35, DLGAP5, HDGFL2, PRIM1, INAFM1, NAPA, MTMR7, CTDSPL, AKAP7, KRIT1, SPSB2, NAA16, MSRB3, PHRF1, S1PR1, POFUT4, ANGPTL1, MAPK8, DCAF6, TSPOAP1, PCBP4, RABL6, TAF4B, ADAM28, ICMT, ATG101, WNT16, CD8B, SPATA13, TTF2, CAD, KLF16, ATXN7L3, FGD2, RNF168, APC2, CCDC102A, BCL9L, PKN2, PLEKHF1, LTBP1, TMOD1, FAM53B, DNAJC2, FOXK1, ZNF768, SEMA4C, PANX1, ASCL2, TBC1D25, POFUT2, CHD3, MRPS9, CTDSP1, TAS2R14, DFFA, CD8A, ACER2, FCHO2, VHL, EHBP1, CNTROB, PIM3, SLC35B2, EOMES, KCNAB2, PPM1M, CBX6, DHX38, FN1, WASL, SESTD1, GCC1, CCR4, PGAP1, ACAP1, GIN1, MEPCE, MBNL3, CD3E, ZNF316, YOD1, ATP8B2, DVL1, MFHAS1, ANGPTL3, MLLT6, MGAT2, CCDC141, AKAP6, KLF13, CD2BP2, RGS3, NDC80, RNF125, IRF2BPL, ABCA10, WDR27, ITPRIPL1, MOV10, DONSON, SPRING1, PBX2, SPICE1, ESRRA, UCK2, EMILIN1, LARP1B, CD59, MGLL, OSMR, GDI1, STOM, CCDC66, SLC52A2, WDR82, CHSY1, ADAP1, KCTD2, CSRP2, RNF220, P2RY11, FOXO3, OTUB2, CPSF6, ATXN1L, IFT88, JAM3, OPA3, EHD3, KIFC3, MFAP3L, COL6A3, DNAJC5, KCNMB1, ATMIN, NAIF1, ZNF208, S1PR5, CCR5, LRRC45, KHNYN, TMEM102, ANKRD36C, RETN, ABCF1, RHOBTB1, PALM2AKAP2, ORAI2, CYP20A1, SH3BP5L, MYLK, PLEKHH1, GZMM, COL6A6, GRAMD4, PIP4K2B, GNAZ, PYGB, ZBTB7B, RGS17, IL15, PPP2R3A, CYTH4, RASGRP2, C1orf216, CLDND2, ANKRD26, RRBP1, NFE2L1, GIMAP6, FSTL1, MON1A, SH3TC2, RING1, FGD5, LAMP1, NIBAN2, MBD3, KLB, ACKR4, MAFK, ABRA, GZMH, GTPBP6, GIPC1, CENPB, OTUD7B, CCDC90B, SLC18B1, SGO1, ENDOD1, ARL4C, NEK8, WBP2NL, PAFAH2, CUL7, BTG1, RANBP9, ABHD17A, SOCS3, ABCC3, LCK, JOSD1, B3GAT2, OR2A1, CENPK, CD151, SASS6, ACVR1B, MMP23B, CMKLR1, UBR7, RMDN2, TMEM250, TBC1D10C, GPR55, VIL1, TIPE1, TEF, PTGDS, CEP83, MYL5, FAM117B, SNRNP70, EIF2S3, RARS1, FBXW2, HDAC2, ANAPC10, ZWILCH, PJA1, PTPN14, C1orf21, ALDH1B1, ZNF524, RNMT, BBC3, ARHGEF18, ABHD15, SUN2, TIAL1, AP1S1, NUDT16, C11orf65, MATK, ORC5, COMMD10, SLC15A3, DNALI1, ZBTB22, DNAJC14, USF2, MAVS, TADA2B, HNRNPA1L2, FAM20B, SPHK1, CTTN, VOPP1, CSPP1, CPSF1, APOOL, GNA15, PDE5A, ZBED5, SLC25A25, KCNMB3, MYO1G, SCG3, ITGB5, METTL25B, TRIM3, TMEM185A, TSPAN9, MIB2, CLSTN3, SELP, NIBAN1, APH1A, DYNLL2, RBM15B, AKT1, SMAD9, GPHN, STRN3, GUCY1A1, FXR2, CD247, OGFOD3, USP45, PRKG1, TAS2R31, THOC6, TRMT11, GKAP1, CDS2, RAB40C, PRSS23, GPR22, TSR2, PRF1, FBXL19, FBXL14, TBKBP1, TNFAIP3, EIF4B, SEC24D, ZFP3, LGALS3, KAT2A, LFNG, RETREG3, MRPL1, CEP57L1, MEX3D, NT5DC1, XIAP, LETM1, SUZ12, GTPBP8, WBP1, IRF2BP1, TIGIT, SMNDC1, MCRS1, SLC17A9, PTGIR, SCRN1, KDELR3, DOK2, B4GALT5, TMUB1, IFFO2, ZNF319, AXIN1, IRAK1, SERPINI2, CCND3, SLC16A3, CD74, RXRA, ZCCHC7, RBM27, CSRNP1, FUT7, PRX, COL4A3, ZNF721, EMSY, TEX9, GPR132, SPN, RAP2B, INAFM2, CCDC88B, HNRNPA0, TIMM9, PLIN4, RTEL1, UNC5A, ARHGAP30, DLG3, SLC38A10, PIBF1, SBDS, TNK2, CEBPA, LOC102724023, WBP11, SYT11, SLC25A15, FBXL2, PARP15, ITGB7

Column: mmc4.xlsx-Edges-Unnamed_0
Genes (413): RAP2A, MEX3C, KCNAB2, TSR2, BCL9L, TRIM41, TMEM102, VHL, NAA16, TADA2B, IFFO2, GPHN, SLC61A1, SLC25A15, ST3GAL2, PDZD4, CEP57L1, RHOBTB1, ANGPTL3, SLC16A3, PDE3A, RNF220, CDS2, STOM, EOMES, FN1, C11orf65, NFE2L1, BAP1, OPA3, BBC3, RASGRP2, APC2, CLSTN3, VOPP1, ITIH2, PXMP4, NAALAD2, PLEKHF1, KLF13, XIAP, APH1A, RRBP1, SHTN1, FAM117B, FAM53B, MATK, ATXN7L3, CSNK1G2, NDC80, DONSON, ALDH1B1, RAD21, DYNLL2, ZNF101, SNRNP70, MEX3D, ARHGAP30, FGD2, GIMAP6, EIF4B, RMDN2, AXIN1, TRIM56, ZNF319, ZNF768, CCR5, SESTD1, ITGB5, CHSY1, ABCA10, DLG3, CPSF1, CD2BP2, PTGIR, FOXO3, RXRA, FGD5, UBE2Q1, EIF2S3, TEX9, GIN1, NUCKS1, ZNF208, USP45, ANKRD26, PPP2R2A, CD81, LRRC4, VIL1, PARP15, UCK2, ALKBH5, LETM1, ZFP3, SLC15A3, COL6A3, PRR5L, ZCCHC3, KIF3C, CD8B, IRAK1, RAB27B, CD74, RNMT, EBP, ARHGAP4, IFT88, CCT2, FBXL14, FUT7, SNN, IRF2BPL, TRMT11, DNAJC2, SPSB2, PIBF1, APOOL, CCDC88B, VMA21, SH3BP1, TAS2R30, PJA1, B3GALT6, GKAP1, SLC25A25, USF2, LGALS3, ANO6, LAMP1, CCDC102A, GTPBP8, RARB, SYT11, RETREG3, CEP83, CSRP2, KAT2A, IRF2BP1, THOC6, PKN2, OSMR, KCNMB3, ARID3A, MRPS9, ITGB7, IL10RA, CPSF6, KIFC3, KCNMB1, OTUB2, MFAP3L, CLDND2, TTF2, IL21R, KIF20B, ORC5, C1orf21, ACER2, DOK2, FCHO2, EMC10, CBX6, LARP1B, ABCF1, KHNYN, ANKRD36C, CTBP1, PRSS23, RANBP9, ZBTB7B, CCDC66, BRCA2, ZNF787, GCC1, OGFOD3, KBTBD6, PTGDS, GNAZ, PYGB, SNX12, COMMD10, IFT74, CTTN, ATP8B2, ANGPTL1, VASH2, TNFAIP3, CD247, CCDC90B, GTPBP6, SPICE1, NUDT16, ACKR4, S1PR1, SPN, SCUBE3, MAPK8, WBP11, HNRNPA1L2, ATG101, WASL, DNAJC14, CD59, JAM3, GNA15, SETD2, ANAPC10, TRIM3, SLC35B2, MBD3, IL15, GUCY1A1, CEBPA, ZBED5, ESRRA, ZNF316, MYO1G, FSTL1, CUL7, LCK, HNRNPA0, TSPAN9, TSPOAP1, LEPR, TIMM9, PHRF1, CENPK, PRG4, ZBTB4, GPR55, NELFB, GREB1L, ABCC3, MEPCE, PPP2R3A, NIPAL3, ABHD17A, PRKG1, SNRPD3, EMILIN1, CST7, WNT16, WBP1, PLEKHH1, CTDSPL, AKAP6, ICMT, POFUT4, RING1, CNTROB, RNF168, PANX1, PCBP4, EMSY, CTDSP1, URGCP, WDR27, S1PR5, ADAP1, MBNL3, TIAL1, CENPB, KLB, TAS2R14, B4GALT5, NIBAN1, TAF4B, COL6A6, RAB40C, EHBP1L1, RBM15B, FBXL2, COL10A1, DCAF6, TMOD1, SLC18B1, RARS1, DLGAP5, ADAM28, PTPN14, MSRB3, RBM27, EHD3, GRAMD4, SMNDC1, MON1A, CSRNP1, SBDS, DVL1, LRRCC1, MGLL, MYLK, DFFA, PAFAH2, MGAT2, RNF125, GPR22, ITGB3, COL4A3, B4GAT1, EBAG9, GPR132, CHD1L, NT5DC1, CEP135, SUN2, USP14, DNAJC5, UNC5A, ZWILCH, GPATCH4, RAP2B, PRF1, TAOK2, RAB23, JOSD1, NIBAN2, TNK2, KDELR3, WDR82, FOXK1, DNAI4, TAS2R31, UBR7, ZCCHC7, KAT14, STRN3, ASCL2, KLF16, CBLB, TMEM250, GIPC1, C19orf12, AP1S1, TEF, BTG1, FKBP3, SGO1, GZMH, RGS17, CYTH4, CCND3, ABRA, CIBAR1, MYOM1, HDGFL2, PGAP1, CD8A, TSLIG3B, SLC38A10, LFNG, SPHK1, CAD, MAVS, POFUT2, IL4R, CSPP1, NOL8, ACAP1, SPTLC2, ARL4C, HDAC2, C1orf216, MTMR7, VRK2, PDE5A, NAIF1, LTBP1, FAM20B, NEK8, TIGIT, AKAP7, SEC24D, SMAD9, B3GAT2, SUZ12, SELP, GZMM, NAPA, LRRC45, SLF1, CALB1, ENDOD1, MCRS1, SEMA4C, FXR2, KCTD2, TRIM35, PAIP2B, FBXW2, SH3TC2, KRIT1, TMUB1, MOV10, ATMIN, PALM2AKAP2, TBC1D25, SCG3, DHX38, SH3BP5L, ICA1L, ABHD15, ZNF524, SPRING1, CYP20A1, ARHGEF18, CMKLR1, MAFK, MFHAS1, EHBP1, INAFM2, SERPINI2

Column: mmc4.xlsx-Edges-Unnamed_1
Genes (422): ITIH2, APOOL, TAOK2, NELFB, RING1, ABHD17A, KBTBD6, ZNF579, NUDT16, ANGPTL3, PXMP4, COMMD10, GREB1L, KLF16, CBX6, TIPE1, KCNMB3, SUZ12, RMDN2, FKBP3, HSPA1L, COL6A6, RBM15B, GZMH, ADAM28, CHST12, ZNF316, PRIM1, GIPC1, ZFP91, COL10A1, ANKRD36C, MEX3D, UCK2, LFNG, THTPA, PDZD4, ANO6, WASL, HNRNPA0, USP45, SBDS, MFAP3L, ABCC3, PGAP1, URGCP, CSRP2, PYGB, ATMIN, AKAP17A, SLC25A15, PRKG1, WBP2NL, JOSD1, CTBP1, LRRCC1, ARL4C, RRBP1, FN1, RANBP9, CIBAR1, TMEM102, MFHAS1, GIMAP6, TSLIG3B, VRK2, MEX3C, ABHD15, SCRN1, ANKRD26, ARHGAP30, PLEKHF1, OPA3, FAM117B, VIL1, SPATA13, CHD1L, GUCY1A1, WDR82, PRG4, PPM1M, LOC102724023, PDE3A, CHSY1, ZNF768, YOD1, SHTN1, LETM1, S1PR5, DLGAP5, KIF20B, DONSON, SETD2, CCDC66, TEF, MIB2, PRSS23, ABCA10, CAD, AKT1, RNF168, POFUT2, TMOD1, TAS2R31, CCDC141, ZNF721, GIN1, DNAJC5, FOXK1, NIBAN1, S1PR1, CALB1, SLF1, CMKLR1, ORAI2, INAFM2, TTF2, SERPINI2, NIBAN2, ICMT, KLB, SNRNP70, CCDC102A, BTG1, DNAJC2, FAM53B, KLF13, TBKBP1, PLEKHA2, ZBTB7B, SMNDC1, MOV10, EHBP1L1, CCR5, ZBED5, CBLB, MYO1G, CEBPA, MMP23B, TAS2R30, NDC80, TMUB1, SEMA4C, ITGB5, ATG101, CENPK, ARID3A, RXRA, EMSY, SCUBE3, EMC10, SLC16A3, CYTH4, ESRRA, HNRNPA1L2, CEP135, PTGIR, LRRC4, FBXL14, FXR2, TIGD5, ZNF121, KCNMB1, APH1A, EIF2S3, DCAF6, BCL9L, KAT2A, SPN, MAFK, MBD3, SASS6, EHD3, CD8B, RAB23, MLLT6, B4GAT1, CTDSP1, RNF220, RTEL1, CLDND2, HDGFL2, EHBP1, THOC6, COL6A3, RASGRP2, SH3TC2, PAIP2B, SELP, EOMES, PANX1, PPP2R2A, SPHK1, CYP20A1, GPR22, CACNG6, ZBTB22, TADA2B, MAVS, FSTL1, IL15, POFUT4, TNFAIP3, NEK8, ICA1L, DVL1, GDI1, ABCF1, FCHO2, SLC15A3, CUL7, OTUD7B, RARB, XIAP, RGS3, PLIN4, PCBP2, PALM2AKAP2, ITPRIPL1, SNX12, CD151, C1orf216, ZNF101, ZCCHC3, CSRNP1, MRPL1, RABL6, RNF125, CNTROB, WBP11, GPHN, CD8A, MGLL, ASCL2, ACER2, SUN2, FGD2, CSNK1G2, TAS2R14, COL4A3, TIGIT, VASH2, MYL5, BBC3, MON1A, DNALI1, VHL, VMA21, ZCCHC7, ACKR4, CD3E, CTTN, PIM3, PIP4K2B, RHOBTB1, IL4R, ZWILCH, SPICE1, PBX2, SLC18B1, LARP1B, FBXL2, C11orf65, ANGPTL1, IFT88, LCK, SH3BP1, STOM, SLC61A1, OR2A1, NAA16, TRIM56, AKAP7, AP1S1, CCR4, DOK2, RAP2B, FOXO3, DNAJC14, ATP8B2, NOL8, ITGB7, ENDOD1, CD81, B4GALT5, ABRA, FGD5, RARS1, OGFOD3, EIF4B, RAD21, TAF4B, IRF2BPL, KCNAB2, EBP, C6orf47, P2RY11, LAMP1, PRF1, SESTD1, GPATCH4, GTPBP6, ACVR1B, EBAG9, OSMR, TRIM35, CEP83, RASA3, TIAL1, MRPS6, SPSB2, LTBP1, B3GALT6, TIMM9, C1orf21, EMILIN1, DNAI4, SLC35B2, TMEM250, NAALAD2, RAB27B, LGALS3, TBC1D10C, GTPBP8, ITGB3, FAM20B, ALKBH5, ALDH1B1, PAFAH2, ZFP3, STRN3, GPR132, SLC17A9, ATXN1L, BAP1, ST3GAL2, ZNF787, CCDC88B, CPSF1, FBXL19, CEP57L1, ORC5, GCC1, CENPB, SYT11, PJA1, DYNLL2, MCRS1, TEX9, SNRPD3, PRX, GNAZ, SLC25A25, GZMM, JAM3, SPRING1, ZNF319, PPP2R3A, CTDSPL, ARHGAP45, SMAD9, IFFO2, GKAP1, RNMT, CSPP1, NAPA, SGO1, SEC24D, DFFA, TBC1D32, SLC52A2, IFT74, MEPCE, WBP1, USF2, UBE2Q1, LRRC45, FUT7, TSR2, MSRB3, B3GAT2, ATXN7L3, MAPK8, BRCA2, INAFM1, NUCKS1, SNN, CCT2, IL10RA, SCG3, FBXW2, HDAC2, WDR27, KCTD2, IRAK1, KIFC3, PDE5A, IRF2BP1, NT5DC1, LEPR, CTAGE6, ANXA9, CCL5, KIF3C, KDELR3, MYLK, SOCS3, RBM27, PARP15, KAT14, PRR5L, TRIM3, CD247, CCDC90B, PTPN14, TMEM185A, RAP2A, CPSF6, SH3BP5L, ANAPC10, NAIF1, RETREG3

Column: mmc5.xlsx-Gene_Signature_Matrix-Genes
Genes (72): SERPINI2, HIRA, ST13, CACNG6, DCAF6, FAT4, YPEL2, H2AC14, PPP1R26, PTPN14, CDR2, HBD, FXR2, NBL1, SPTLC2, CSNK1G2, TIMM9, PRX, HABP4, CENPB, MXRA8, CTU2, TIAL1, PWWP2B, KHNYN, GZMH, RNASEH2B, SNN, GNA15, ABRA, OPA3, NFE2L1, RRP8, ATF4, GNAZ, RRBP1, SPHK1, AATF, LOC102723407, TSR2, RAB40C, WDR82, KRTAP10-9, CPSF1, PTGDR2, RLN2, LRRC75B, NLRP3, EMILIN1, MMP23B, MT1E, ERLIN1, GRAMD1C, ZBTB4, EBP, TTC22, EMP3, KBTBD6, CCR5, BAP1, INAFM1, ANXA9, PANX1, SAMD1, REDIC1, KLF16, HDAC2, MYDGF, EPS8L1, RNMT, TNFAIP3, PDE5A
